Paper: PMC9676933
Gene lists read by software from the paper's tables and supplementary files (Rummagene). Names were converted to human gene symbols, whatever the organism studied; row order is not kept.

Column: Table_2.docx-0-gene
Caption: Click here for additional data file
Genes (532): AARD, ABCC9, ABI3BP, ACKR1, ACTA2, ACTC1, ACTG2, ACTL6B, ADAM12, ADAM33, ADAMDEC1, ADAMTS12, ADAMTS14, ADAMTS16, ADAMTS2, ADAMTS4, ADGRD1, ADGRE1, ADIPOQ, ADRA2A, ADRB3, AEBP1, AIF1, ANGPTL7, ANXA10, ANXA6, AOAH, AOX1, APOE, ASB5, ASPN, ATOH8, ATP1A2, ATP6V0D2, BCL2A1, BGN, BHMT2, BIRC7, BLK, BNC2, BOC, BTK, C11orf96, C14orf180, C16orf89, C1QA, C1QB, C1QC, C1S, C20orf141, C3AR1, C3orf80, C4A, C4B, C5AR1, C5AR2, C7, CADM3, CAMK2A, CASP5, CASQ2, CCDC187, CCDC80, CCER2, CCIN, CCL11, CCL13, CCL18, CCL19, CCL21, CCL23, CCL24, CCL25, CCL4L2, CCL5, CCL7, CCL8, CCN1, CCN2, CCN4, CCN5, CCR4, CD14, CD163, CD180, CD19, CD209, CD22, CD248, CD27, CD28, CD300C, CD300E, CD300LB, CD300LF, CD33, CD37, CD48, CD52, CD53, CD70, CD79A, CD79B, CD84, CDH11, CEACAM4, CFP, CHI3L1, CHIT1, CHRDL1, CHRDL2, CHRM2, CHRNA9, CHRNB2, CIDEC, CILP, CLC, CLEC10A, CLEC17A, CLEC4D, CLEC4E, CLEC4G, CLSTN2, CMA1, CMKLR1, CNN1, CNR2, COL10A1, COL11A1, COL14A1, COL15A1, COL1A1, COL1A2, COL3A1, COL5A1, COL5A2, COL6A1, COL6A2, COL6A3, COL8A1, COL8A2, COLEC12, COMP, CPA3, CPB1, CPEB1, CPXM2, CR1, CR2, CRISPLD2, CRTAC1, CRYAB, CSDC2, CSF1R, CSMD2, CTHRC1, CTSE, CTSG, CTSK, CXCL12, CXCL13, CXCL9, CXCR1, CYBB, CYP2C9, CYP4F2, CYP4F8, CYTH4, CYTIP, CYTL1, DACT3, DCN, DCSTAMP, DDR2, DES, DOCK2, DOK2, DPEP3, DPT, ECM2, ECRG4, ELN, EMILIN1, ENPP1, EPYC, EVI2A, EVI2B, F13A1, F2RL2, FABP3, FAM180A, FAM20A, FAM20C, FAP, FBN1, FCAMR, FCAR, FCER1G, FCER2, FCGR1A, FCGR2A, FCGR3A, FCN1, FCRL1, FCRL2, FCRL3, FCRL5, FDCSP, FGF5, FGF7, FGL2, FHL1, FIBIN, FLNC, FMO1, FMO2, FMOD, FNDC1, FOLR2, FOXN4, FPR1, FPR2, FPR3, GABRP, GALNT15, GAPT, GAS1, GAS7, GATA5, GDF10, GDF5, GEM, GFPT2, GGT5, GLP2R, GLT8D2, GLYATL2, GPC6, GPR141, GPR174, GPR183, GPR34, GPR84, GREM1, GXYLT2, GYPC, GZMA, GZMH, GZMK, H1-5, HAND1, HAND2, HAS1, HAVCR2, HCST, HEPACAM2, HK3, HMHB1, HPSE2, HSD11B1, HSPB2, HSPB6, HSPB7, HTR3A, HTRA3, IBSP, IGF1, IGLL5, IHH, IL10, IL10RA, IL16, IL21R, IL2RA, IL33R, IL37, IL6, IRAG1, ISLR, ITGA11, ITGAM, ITGB2, ITGBL1, ITK, ITM2A, JPH2, KCNA3, KCNE4, KCNK12, KCNMA1, KCNMB1, KIAA1755, KLHL38, KLK4, KRT33A, KRT81, KRT85, KRT86, LAIR1, LAX1, LBP, LCN6, LEAP2, LEFTY2, LGALS12, LGALS4, LILRA2, LILRA4, LILRA5, LILRA6, LILRB2, LILRB4, LILRB5, LMCD1, LMOD1, LRRC15, LRRC25, LUM, LY86, LY9, LY96, LYVE1, MAEL, MAP1A, MAP1LC3C, MARCO, MCHR1, MEDAG, MEFV, MFAP4, MFAP5, MMP11, MMP2, MMP9, MNDA, MPEG1, MRC1, MRGPRF, MRO, MS4A1, MS4A4A, MS4A6A, MSR1, MSRB3, MUC2, MXRA8, MYH11, MYL9, MYLK, MYO15A, MZB1, NCF1, NCKAP1L, NCR3, NEXN, NFAM1, NIBAN3, NID2, NKX2-1, NLRP3, NLRP7, NNMT, NPHS2, NTM, NTS, NUGGC, OGN, OLFML1, OLFML2B, OLFML3, OMD, ONECUT2, OSCAR, P2RX1, P2RY10, P2RY12, P2RY13, P4HA3, PACRG, PCOLCE, PCP4, PDCD1LG2, PDGFRB, PDLIM3, PDZRN4, PGM5, PI16, PIK3AP1, PILRA, PLA2G2D, PLA2G5, PLEK, PLN, PLPP4, PNOC, PODN, PODNL1, POPDC2, POSTN, POU3F2, POU4F3, PPY, PRELP, PRKG1, PRRG3, PRRX1, PRUNE2, PTCRA, PTGDR, PTGDS, PTGER3, PTGFR, PTGIS, PTPRC, PYGM, RAMP1, RANBP3L, RARRES2, RASGRP4, RBFOX3, REG4, RGS1, RHOH, RNASE2, RNASE6, RSPO2, RSPO3, RUBCNL, RXRG, SASH3, SCARA5, SCARF2, SCGB2A1, SCIMP, SCRG1, SELPLG, SEMG1, SERPINA9, SERPINF1, SERTM2, SEZ6, SFRP1, SFRP2, SFRP4, SFTPD, SGCA, SGCD, SH2D1A, SHISAL1, SIGLEC1, SIGLEC10, SIGLEC11, SIGLEC7, SIGLEC8, SIGLEC9, SIT1, SLA, SLAMF1, SLAMF6, SLAMF8, SLC13A2, SLC2A4, SLCO2B1, SLIT2, SLURP1, SMIM31, SMOC2, SORBS1, SPARC, SPI1, SPIB, SPINK4, SPON1, SPON2, SSC5D, SSTR5, ST6GALNAC5, STAB1, STAP1, SULF1, SYNDIG1, SYNM, SYNPO2, TACR2, TAGLN, TASL, TBX4, TCAP, TCL1A, TFF1, TGFB3, THBS2, THRSP, THY1, TIMP2, TIPE2, TLR8, TMEM119, TMEM130, TNFAIP6, TNFRSF13B, TNFRSF17, TNFSF4, TNFSF8, TNS1, TNXB, TPM2, TPSAB1, TPSB2, TPSD1, TRARG1, TRAT1, TREM2, TREML1, TRH, TYROBP, UGT2B15, UGT2B28, UTS2, VCAN, VENTX, VPREB3, VSIG4, VSTM1, VWA5B2, WAS, WDFY4, WNT2, XIRP1, XPNPEP2, ZNF469, ZNF831

Column: Table_5.docx-0-Gene
Caption: Click here for additional data file
Genes (82): ACTG2, APOE, BLK, BTK, C1QA, C1QB, C1QC, C1S, C3AR1, C4A, C4B, C5AR1, CASP5, CCL13, CCL19, CCL21, CCL25, CCL5, CCR4, CD14, CD180, CD19, CD22, CD28, CD300E, CD300LB, CD33, CD53, CD79A, CD79B, CLEC4E, CR1, CR2, CSF1R, CTSG, CXCL12, CXCL13, CXCL9, CXCR1, CYBB, CYP2C9, CYP4F2, EVI2A, EVI2B, FCAR, FCER1G, FCGR1A, FCGR2A, FCGR3A, FCN1, FPR1, FPR2, HCST, IGLL5, IL6, ITGAM, ITGB2, ITK, LAIR1, LBP, LILRB2, LY86, LY96, MMP9, MNDA, MRC1, MYH11, NCF1, NCKAP1L, NLRP3, PIK3AP1, PTPRC, RNASE2, SELPLG, SH2D1A, SLAMF1, SLAMF6, SPI1, TREM2, TYROBP, VSIG4, WAS

Column: Table_4.docx-0-Gene
Caption: Click here for additional data file
Genes (280): ACTC1, ACTG2, ADAMDEC1, ADGRE1, AIF1, AOAH, APOE, ASB5, ATP6V0D2, BCL2A1, BLK, BTK, C1QA, C1QB, C1QC, C1S, C20orf141, C3AR1, C4A, C4B, C5AR1, C5AR2, CADM3, CASP5, CASQ2, CCER2, CCL13, CCL18, CCL19, CCL21, CCL23, CCL24, CCL25, CCL4L2, CCL5, CCL7, CCL8, CCR4, CD14, CD163, CD180, CD19, CD209, CD22, CD27, CD28, CD300C, CD300E, CD300LB, CD300LF, CD33, CD37, CD48, CD52, CD53, CD79A, CD79B, CD84, CEACAM4, CFP, CHI3L1, CHIT1, CHRDL2, CHRM2, CHRNB2, CIDEC, CILP, CLC, CLEC10A, CLEC17A, CLEC4D, CLEC4E, CLEC4G, CMA1, CMKLR1, CNN1, CNR2, COMP, CR1, CR2, CRTAC1, CSF1R, CTSG, CXCL12, CXCL13, CXCL9, CXCR1, CYBB, CYP2C9, CYP4F2, CYTH4, CYTIP, DCSTAMP, DES, DOCK2, DOK2, DPT, EVI2A, EVI2B, F13A1, F2RL2, FAM20A, FCAMR, FCAR, FCER1G, FCER2, FCGR1A, FCGR2A, FCGR3A, FCN1, FCRL1, FCRL2, FCRL3, FCRL5, FDCSP, FGF5, FGL2, FMO2, FOLR2, FOXN4, FPR1, FPR2, FPR3, GABRP, GAPT, GDF5, GLP2R, GLYATL2, GPR141, GPR174, GPR183, GPR34, GPR84, GYPC, GZMA, GZMH, GZMK, HAS1, HAVCR2, HCST, HEPACAM2, HK3, HMHB1, IBSP, IGLL5, IL10RA, IL16, IL21R, IL2RA, IL37, IL6, ITGAM, ITGB2, ITK, KCNA3, KRT33A, KRT81, KRT85, KRT86, LAIR1, LAX1, LBP, LCN6, LGALS12, LILRA2, LILRA4, LILRA5, LILRA6, LILRB2, LILRB4, LILRB5, LRRC25, LY86, LY9, LY96, LYVE1, MARCO, MEDAG, MEFV, MMP9, MNDA, MPEG1, MRC1, MS4A1, MS4A4A, MS4A6A, MYH11, MYO15A, MZB1, NCF1, NCKAP1L, NCR3, NFAM1, NIBAN3, NKX2-1, NLRP3, NNMT, NPHS2, NUGGC, ONECUT2, OSCAR, P2RX1, P2RY10, P2RY12, P2RY13, PDCD1LG2, PI16, PIK3AP1, PILRA, PLA2G2D, PLEK, PLN, PNOC, POU4F3, PPY, PTCRA, PTGDS, PTGFR, PTPRC, RAMP1, RASGRP4, RGS1, RHOH, RNASE2, RNASE6, RSPO3, RUBCNL, SASH3, SCGB2A1, SCIMP, SCRG1, SELPLG, SERPINA9, SERTM2, SEZ6, SFTPD, SH2D1A, SIGLEC1, SIGLEC10, SIGLEC11, SIGLEC7, SIGLEC8, SIGLEC9, SIT1, SLA, SLAMF1, SLAMF6, SLAMF8, SLCO2B1, SLURP1, SPI1, SPIB, STAB1, STAP1, SYNM, SYNPO2, TASL, TCAP, TCL1A, TIPE2, TLR8, TNFRSF13B, TNFRSF17, TNFSF8, TPSD1, TRAT1, TREM2, TREML1, TYROBP, UGT2B15, UTS2, VENTX, VPREB3, VSIG4, VSTM1, VWA5B2, WAS, WDFY4, XIRP1, ZNF831

Column: Table_3.docx-0-gene
Caption: Click here for additional data file
Genes (526): ABCD2, ACTC1, ACTG2, ADAM2, ADAMDEC1, ADAMTS19, ADGRE1, ADGRG5, AIF1, ALB, ALOX5AP, ANGPT4, ANKRD29, AOAH, APOA2, APOE, ARHGAP9, ARRDC5, ASB5, ASCL5, ASIC5, ATP6V0D2, BAAT, BATF2, BCL2A1, BIN2, BLK, BRINP2, BTK, BTLA, C11orf21, C1QA, C1QB, C1QC, C1R, C1S, C1orf162, C2, C20orf141, C3AR1, C4A, C4B, C5AR1, C5AR2, CADM3, CALHM6, CASP5, CASQ2, CCER2, CCL13, CCL18, CCL19, CCL20, CCL21, CCL23, CCL24, CCL25, CCL3, CCL4, CCL4L2, CCL5, CCL7, CCL8, CCR4, CCR5, CCR8, CD14, CD163, CD163L1, CD180, CD19, CD1C, CD2, CD209, CD22, CD247, CD27, CD28, CD300A, CD300C, CD300E, CD300LB, CD300LF, CD33, CD37, CD3D, CD3E, CD3G, CD4, CD40LG, CD48, CD5, CD52, CD53, CD6, CD7, CD74, CD79A, CD79B, CD80, CD84, CD86, CD8A, CEACAM3, CEACAM4, CELF3, CFP, CHI3L1, CHIT1, CHRDL2, CHRM2, CHRNB2, CIDEC, CILP, CLC, CLEC10A, CLEC17A, CLEC3A, CLEC4A, CLEC4D, CLEC4E, CLEC4G, CMA1, CMKLR1, CNN1, CNR2, COMP, CORO1A, CR1, CR2, CRABP1, CRH, CRTAC1, CRTAM, CSF1, CSF1R, CSF2RB, CSF3, CST7, CTLA4, CTSG, CXCL10, CXCL11, CXCL12, CXCL13, CXCL5, CXCL9, CXCR1, CXCR3, CXCR6, CXorf65, CYBB, CYP1A2, CYP2C9, CYP4F2, CYTH4, CYTIP, DCSTAMP, DDC, DES, DNASE1L3, DOCK10, DOCK2, DOK2, DPT, DSG1, EBI3, EOMES, ERVW-1, EVI2A, EVI2B, F13A1, F2, F2RL2, FABP9, FAM20A, FASLG, FCAMR, FCAR, FCER1G, FCER2, FCGR1A, FCGR2A, FCGR3A, FCN1, FCRL1, FCRL2, FCRL3, FCRL5, FDCSP, FERMT3, FGF5, FGL2, FLT3, FMO2, FOLR2, FOLR3, FOXN4, FPR1, FPR2, FPR3, FUT7, FYB1, G0S2, GABRP, GAPT, GBP1, GBP5, GDF5, GLP2R, GLYATL2, GNGT2, GNLY, GPC3, GPR141, GPR171, GPR174, GPR183, GPR25, GPR34, GPR65, GPR84, GRAP2, GRM3, GYPC, GZMA, GZMH, GZMK, HAS1, HAVCR2, HBQ1, HCK, HCST, HEPACAM2, HES6, HK3, HLA-DMB, HLA-DPA1, HLA-DPB1, HLA-DQA1, HLA-DQA2, HLA-DQB1, HLA-DQB2, HLA-DRA, HLA-DRB1, HLA-DRB5, HLA-F, HMHB1, HOXC12, IBSP, ICAM1, ICAM3, ICOS, IDO1, IFNG, IGLL5, IGSF6, IKZF1, IL10RA, IL12RB1, IL16, IL17REL, IL18RAP, IL21R, IL22RA2, IL2RA, IL2RG, IL31RA, IL32, IL37, IL4I1, IL6, IL7R, IRF4, IRF8, IRS4, ITGAD, ITGAL, ITGAM, ITGAX, ITGB2, ITK, JAML, JCHAIN, KCNA3, KIF1A, KIR2DL4, KLRB1, KLRC1, KLRC2, KLRD1, KRT33A, KRT40, KRT81, KRT84, KRT85, KRT86, KSR2, LAG3, LAIR1, LAPTM5, LAT2, LAX1, LBP, LCK, LCN6, LCP2, LGALS12, LGALS2, LILRA1, LILRA2, LILRA4, LILRA5, LILRA6, LILRB1, LILRB2, LILRB3, LILRB4, LILRB5, LIN28A, LRRC25, LRRC38, LST1, LTA, LTB, LTF, LY86, LY9, LY96, LYVE1, LYZ, MAP4K1, MARCO, MEDAG, MEFV, MMP3, MMP9, MNDA, MPEG1, MRC1, MRGPRX3, MROH2A, MS4A1, MS4A4A, MS4A6A, MT2A, MYH11, MYO15A, MYO1F, MYO1G, MYT1, MZB1, NCF1, NCF2, NCKAP1L, NCR3, NELL1, NFAM1, NIBAN3, NKG7, NKX2-1, NLRP3, NNAT, NNMT, NPHS2, NUGGC, ONECUT2, OR2I1, OSCAR, P2RX1, P2RY10, P2RY12, P2RY13, PARVG, PAX5, PDCD1, PDCD1LG2, PDZK1IP1, PENK, PI16, PIK3AP1, PIK3R5, PILRA, PLA2G2D, PLD4, PLEK, PLN, PLPPR1, PNOC, POU2AF1, POU4F3, PPBP, PPY, PRF1, PSMB9, PSTPIP1, PTCRA, PTGDS, PTGFR, PTPN22, PTPN7, PTPRC, PTX3, PYHIN1, RAMP1, RASAL3, RASGRP2, RASGRP4, RGS1, RGS18, RHOH, RIMS4, RNASE2, RNASE6, RSPO3, RUBCNL, S100B, SAA1, SAA2, SAA2-SAA4, SAA4, SAMSN1, SASH3, SCGB2A1, SCIMP, SCML4, SCRG1, SELPLG, SERPINA1, SERPINA9, SERTM2, SEZ6, SFTPD, SH2D1A, SIGLEC1, SIGLEC10, SIGLEC11, SIGLEC12, SIGLEC7, SIGLEC8, SIGLEC9, SIT1, SLA, SLA2, SLAMF1, SLAMF6, SLAMF7, SLAMF8, SLC10A1, SLC39A5, SLCO2B1, SLFN12L, SLITRK2, SLURP1, SNX20, SOST, SOX8, SP140, SPI1, SPIB, SPINK13, SPINK14, SPMIP5, SPN, SRGN, STAB1, STAP1, STRA8, SYN2, SYNM, SYNPO2, TAGAP, TASL, TBC1D10C, TBX21, TCAP, TCL1A, TESPA1, TFAP2B, THEMIS, TIGIT, TIPE2, TLR10, TLR8, TMEM150B, TMIGD3, TNFRSF13B, TNFRSF17, TNFRSF9, TNFSF13B, TNFSF8, TNIP3, TPSD1, TRAT1, TREM2, TREML1, TSPAN32, TSPEAR, TYROBP, UBASH3A, UBD, UGT2B11, UGT2B15, UNC13C, UTS2, VCAM1, VENTX, VIT, VMO1, VNN1, VNN2, VPREB3, VSIG4, VSIG8, VSTM1, VWA5B2, WARS1, WAS, WDFY4, WIF1, XIRP1, ZAP70, ZBP1, ZC3H12D, ZNF683, ZNF831
